Source: Rummagene, which extracts columns of genes from supplementary tables. Genes are given as human symbols even where the study used another organism, and not in the table's order.

Genes (40): ACAN, ADAMTS4, ADAMTS5, BDNF, BGLAP, BGN, CASP3, CCN2, CCN4, COL10A1, COL1A1, COL2A1, COL3A1, EGF, FGF1, GPC1, HAS1, IGF1, IL1B, KRT19, LAMB1, MMP1, MMP13, MMP14, MMP2, MMP3, MMP9, NGF, PDGFA, PPARG, SOX9, TAC4, TGFB1, TGFB2, TGFB3, TGFBR1, TGFBR2, TIMP1, TIMP2, TIMP3
Column: v1.xml-Table_2-Unnamed_0

Paper: PMC3548970
